Paper: PMC6240943
Gene lists read by software from the paper's tables and supplementary files (Rummagene). Names were converted to human gene symbols, whatever the organism studied; row order is not kept.

Column: 13048_2018_467_MOESM1_ESM.xlsx-Sheet1-Additional_file_1_Table_S1_245_up-regulated_genes
Caption: 5 and Z scores (the limit was 7), 563 DEGs including 245 upregulated and 3**1**  Table S1. Information of 245 upregulated DEGs. (XLSX 49 kb)
Genes (238): ITGB4 TMEM165 MLEC LIMS4 SLC25A16 ELL3 GPM6B BCL11A VWA1 ZWINT YWHAZ CCNB2 NUP210 TTC22 SPINT2 SMARCA4 SEMA3F KIF20A GALNT6 ITPR3 WNT7A CENPA IRF6 PEDS1 SLC44A4 TPI1 SRD5A3 BIRC5 PRR5-ARHGAP8 LCN2 POLR1B SCGB2A1 PUS1 LAPTM4B SLC12A7 RRM2 DTL SLC2A1 DESI2 CD47 SPINT1 PRKCI NCAPG BACE2 RHEX IDH2 MICALL2 PRSS8 KRT23 EFNA1 STXBP2 LAMA5 MAGI1 DDR1 TIMELESS DPP3 INAVA ARHGAP8 JAG2 PKP3 SH2B2 RHOF SYNCRIP CELSR2 E2F3 CHD4 MREG KLF5 COX5A CNDP2 MYO1C SET BIK ATP5F1E JPT1 TMPRSS4 TJP3 SQLE GALNT3 SOX17 ARPC1B CENPM TACC3 ELF3 CALML4 LMNB1 S100A14 BOLA2 GFUS TSPAN15 MTHFD2 ASRGL1 FZD10 SPG21 TOP2A LPP SLC50A1 BBOX1 DSP KIF2C MCM10 CKS2 PAX8 PCDH1 TRIM29 VDR KLK8 PFKP RACGAP1 KIF14 SCNN1A AP1M2 GRHL2 SLC39A4 MAP7 CHD7 ATP2A2 KRT7 CLDN10 MUC1 CENPF E2F8 LZTS3 SDC1 CENPU CDK1 RAD23A RNASET2 PEDS1-UBE2V1 LIMS3 ATP6V1B1 ZNF611 SLC35F6 TPD52 WFDC2 PCLAF PAQR4 BAZ1A NEK2 S100A1 CLDN3 TGOLN2 TES UBQLN4 CELSR1 BSPRY CLUH HMGB3 TTC39A BDH1 SCRIB MYCL RIPK4 MRPL19 CEP55 CMTM6 TOP1 MICALL1 TGIF2-RAB5IF KRAS S100A2 MYO6 SPN KPNA2 SORD C1orf116 RPL37A PRKX PRPF40A PYCR1 TFAP2A MYO5C JUP SLC38A1 UCP2 HMGA1 CLDN4 SLC35F2 SPP1 DDX39A BUB1B VEGFA MAGEF1 CP MPZL2 STC2 MELK PSAT1 BCL2L1 CDC20 DYRK2 SRPK1 CCNE1 ECT2 ZNF217 EIF4G1 CLDN7 MCM4 OVOL2 BUB1 CD24 LLGL2 LYPLA1 SULT1C2 TTK NR2F6 FARP1 WWC1 GINS1 GJB1 FXYD3 SOX9 SLC7A1 ZNHIT2 RBM47 TYMS TK1 PDIA4 HMGB1 UBN1 YY1 MYB MKNK2 UBE2C GPSM2 ATP6V0E2 MECOM SLC35A2 ATP8B1 RAB5IF ST14 ADGRG1 KRT17 PKM EHF SFN STIL INHBC

Column: 13048_2018_467_MOESM2_ESM.xlsx-Sheet1-Additional_file_2_Table_S2_318_down-regulated_genes
Caption: (the threshold was 5) and Z scores (the limit was 7), 563 DEGs including **2**  Table S2. Information of 318 downregulated DEGs. (XLSX 59 kb)
Genes (303): PDZRN3 AXL CFH RALGAPA1 EMP3 NR2F1 PLCL2 MPHOSPH8 RNASE4 PDS5B PCDH9 PER1 CLEC4M RNF146 STX7 FAXDC2 RGS2 RARRES2 ADAM22 PDGFD DIRAS3 TSPAN8 MFAP4 CLIC2 CELF2 BAG2 LEPR PLA2G1B THRA JAM2 RBFOX2 MTMR11 HSDL2 SDC2 RECK ASXL3 MCC PKD2 LEPROT GPM6A CSDC2 LAMA2 PCIF1 THBD CPED1 CPZ STAR PURA BNIP2 IGFBP4 MAF KLF2 GNG11 HOXD10 BDH2 N4BP2L2 EZH1 MAOA ZNF331 LHFPL6 IGFBP6 HIC1 DPT PBX3 GLT8D2 ZBTB20 STAT5B TMT1A LY75-CD302 NUDT11 IGFBP5 PIGH NDN NR3C2 HBB JUNB LEFTY2 NBL1 ATP10D ALDH1A1 KCNJ8 HAS1 PDLIM3 SLF2 KIT SSBP2 TCEAL1 MEF2C PMP22 C4BPB ST13 VGLL3 DOCK10 AKAP12 DMAC2L MAPRE2 CCDC69 SPARCL1 CHGB FOS SNAI2 CAVIN2 CNTLN HABP4 ABCA8 AOX1 GSTM5 ANG GHR PEG3 TBC1D4 CNN1 ZFPM2 CDH11 TSPAN5 PLCL1 DCLK1 CSGALNACT1 OMD ARHGEF6 NDNF SCN7A EHBP1 PON3 RBMS3 EPS8 ADGRA2 MAOB FHL1 ARMCX4 CACNB2 EFEMP1 CYBRD1 ZEB1 COL14A1 TPM1 HNMT MON2 SYNE3 PID1 DUSP1 MZF1 SORBS2 PPP4R4 DENND2A BEX1 PLN ZNF175 ITPR1 PJA2 ABCA6 GATA4 TCEAL2 GREM2 SYNE1 KPNA5 ARMC9 ADPRM HSD17B6 TSPYL2 FERMT2 FAS NFASC DST UFSP2 CALD1 CD22 ARMCX1 KLF4 ZFAND5 RPL36A PROCR PLA2G5 FLRT2 PLSCR4 PLXNC1 VLDLR GYPC ADCY2 LY96 SMARCA2 CALCRL ARHGEF10 MAP3K5 FOXN3 POU6F1 B3GALT2 CYP39A1 ID3 C7 TBX3 CPEB1 VSTM4 BTD SNCA AIF1 PRKAR2B IL6ST RAB8B SNCAIP TMEM255A TCF4 EDNRA CHD9 GNG4 CEBPD HLF PSD3 CD302 TCF21 ITM2A GALNT10 GPRASP1 GRK5 OGN ATRNL1 BEND5 FOXL2 SLC2A3 ACAT1 EMCN LIMCH1 CTAG2 VIM SPOCK3 ADH1B WTAP MTUS2 HTR2B ATP8B4 PDK4 HSD11B1 DCUN1D4 C1S NT5E TRPC1 LRP1 BAMBI SOBP TSC22D3 UBE2B LY75 SFRP4 PDGFRA TNXB RADX HS3ST1 TTC12 HBP1 DDR2 LTBP4 CPQ TRIM34 CCDC68 DHRS2 AKT3 IDS TMX4 PCSK5 COL6A2 APC OLFML1 TMSB15B ZCCHC24 SLC7A8 GSDME PTGIS EMILIN1 KLF9 GATM SRGN ARHGAP6 CAV1 DDX3X PRRX1 MAGEH1 DCN ECM2 WNT4 TFPI CAVIN1 MECP2 NAP1L3 TRIM23 KLHDC8A MICOS10-NBL1 NDRG2 AKT2 TSPAN4 CIRBP NAV3 RHOBTB3 CLEC2B MTUS1 MAX DZIP3 NPY1R NR2F2 RORA TRO SLC4A3 PPP1R12B NFIB
